Paper: PMC9001696
Gene lists read by software from the paper's tables and supplementary files (Rummagene). Names were converted to human gene symbols, whatever the organism studied; row order is not kept.

Column: 41598_2022_9340_MOESM2_ESM.docx-0-Genotyping_code
Caption: MALDI-TOF MS, all isolates were identified as Gordonia rubripertincta, with an identification score of **1**  Supplementary Information 1
Genes (8): BAG6, C6orf47, F10, F11, F12, F9, GPANK1, PRB3
